Paper: PMC8566602 (part 2 of 4)
Source: Rummagene, which extracts columns of genes from supplementary tables. Genes are given as human symbols even where the study used another organism, and not in the table's order.

Column: 41467_2021_26505_MOESM4_ESM.txt--FFPEERUP
Caption: with six distinct biological processes in PPBC compared with NPBC (Fig. 2a–f, Supplementary Data **1**)  Supplementary Data 1
Genes (200): ABCC8, ACSM1, ADAMTS15, ADCY10, ADIRF, AFF3, AGBL2, AGR2, AGR3, AGTR1, AKAP5, ANKRD24, ANKRD30A, ANKRD30B, ANPEP, ANXA9, AQP3, AQP7, AR, ATP2C2, ATRNL1, BCAS1, BPIFB1, C3orf52, C9orf152, CA12, CACNA1F, CACNA2D2, CAPN8, CAPN9, CCDC170, CCDC74B, CCDC78, CEACAM5, CEACAM6, CFAP157, CFAP46, CHAD, CISH, CLIC6, CLSTN2, COL4A5, CORO6, CPA6, CPB1, CRABP2, CRAT, CREB3L4, CYP21A2, CYP4B1, CYP4F22, CYP4Z1, DACH1, DCDC1, DEGS2, DNAAF1, DNAJC12, DNALI1, DOC2A, DYNLRB2, EEF1A2, ELAPOR2, ELOVL2, ERBB4, ERICH3, ESPN, ESR1, FAM234B, FBP1, FBXO15, FER1L5, FGF12, FOSB, FOXA1, FSIP1, FSIP2, GATA3, GFRA1, GIPR, GLIPR1L2, GPC1, GPR160, GPRC5C, GREB1, GREB1L, GRP, GRPR, HCAR1, HEATR4, HLA-DRB5, HOXA2, HPN, INPP5J, KCNC2, KCNJ11, KIF12, KNDC1, KSR2, LIN7A, LRP2, LRRC17, LRRC26, LYPD6B, MALRD1, MAPT, MLPH, MSX2, MYCBPAP, NAGS, NAT1, NDP, NEK5, NOSTRIN, NOVA1, NPNT, NR2E3, ODAD2, PAH, PCGF2, PDZD4, PENK, PEX11A, PGAP3, PGR, PIP, PLA2G4F, PLCD4, POTEI, PRR15L, PTGER3, PTPRN2, PTPRT, RAB27B, RAB6C, RAI2, RANBP3L, REEP6, REPS2, RET, RGL3, RGPD4, RGS22, ROBO2, RORC, RP1, SACK1E, SAMD15, SCNN1A, SCUBE2, SEMA3B, SEMA3F, SERHL2, SIDT1, SLC16A6, SLC26A5, SLC27A2, SLC30A8, SLC44A4, SLC4A8, SLC7A2, SLC9A2, SPATA6L, SPDEF, SPTBN4, SRCIN1, SSTR2, ST8SIA6, STC2, STEAP4, STMND1, SULT2B1, SUSD3, SYT9, SYTL4, SYTL5, TBC1D9, TBX3, TERB1, TFF3, THSD4, TMC5, TMEM150C, TMEM229B, TMEM232, TMEM45B, TNNC1, TPRG1, TSPAN1, TTC23L, TTC6, VIPR2, VWA2, WDR72, WFDC2, WNT7B, ZDHHC11B, ZNF214, ZNF552, ZNF703, ZSWIM5

Column: 41467_2021_26505_MOESM4_ESM.txt--FFPEERDown
Caption: with six distinct biological processes in PPBC compared with NPBC (Fig. 2a–f, Supplementary Data **1**)  Supplementary Data 1
Genes (198): A2ML1, ABCA13, ABTB2, ACAN, ACE2, ADGRG2, ANLN, APOBEC3B, AQP5, ATP6V1C2, AUNIP, AURKB, B3GNT5, B3GNT7, BBOX1, BCL11A, BIRC5, BMP5, CBS, CBX2, CCNB2, CDC20, CDC25A, CDC45, CDC6, CDCA2, CDCA3, CDCA5, CDCA7, CDCA8, CDH19, CDK1, CENPA, CENPW, CEP55, CHI3L2, CHODL, CHRNA5, CMTM7, COL9A1, CP, CPA4, CTSV, CYP24A1, DDIAS, DEPDC1, DIAPH3, DLX5, DNAH17, DSC3, DSG1, E2F8, ECE2, ELF5, EN1, EPHB3, ESYT3, ETV4, EXO1, FABP7, FBN3, FDCSP, FERMT1, FOLR1, FOXC1, FOXM1, FRMD3, GABBR2, GABRP, GAL, GALNT13, GALNT14, GFRA3, GGH, GINS4, GLYATL2, GPR156, GPR63, GRAMD2A, GSDMC, GTSE1, H1-1, H3C2, HAPLN3, HJURP, HMMR, HORMAD1, HR, HRCT1, IBSP, IGF2BP2, IGF2BP3, IL12RB2, INAVA, KANK4, KCNK5, KCNN4, KCNQ3, KCNQ4, KIF14, KIF1A, KIF20A, KIF2C, KIFC1, KRT15, KRT16, KRT23, KRT6A, KRT6B, KRT81, LARGE2, LGR5, M1AP, MAMLD1, MAP7D2, MAPK15, MAST1, MCM10, MELK, MELTF, MGAM2, MND1, MYBL2, NCAPG, NCAPH, NDC80, NIPAL4, NMU, NRG2, NWD1, OCA2, OTX1, PADI2, PAX6, PBK, PCDH11X, PEG10, PHGDH, PLCH1, POLQ, POLR2F, PPP1R1B, PROM1, PRR11, PSAT1, PTCHD1, PTPRZ1, PTTG1, RAD54L, RASAL1, RDH10, ROPN1, ROPN1B, RRM2, S100A1, S100A8, S100A9, S100B, SACK1D, SCRG1, SERPINB5, SGO1, SH3TC2, SHC4, SKA3, SLC15A1, SLC16A1, SLC35F3, SLC6A14, SMC1B, SMOC1, SOX10, SOX6, SPC24, SRSF12, STAC, STAC2, STAG3, SYNM, TICRR, TMEM108, TMEM178B, TMEM40, TMSB15A, TPX2, TRIP13, TTK, TTYH1, UBE2C, UCHL1, UGT8, UHRF1, VGLL1, WIPF3, XK, XKR9, ZNF732, ZNF98

Column: 41467_2021_26505_MOESM4_ESM.txt--PPBCDOWN
Caption: with six distinct biological processes in PPBC compared with NPBC (Fig. 2a–f, Supplementary Data **1**)  Supplementary Data 1
Genes (116): ACP5, ADAMTSL1, AJM1, AK5, AK9, ANKRD49, ARV1, ATRNL1, BCO2, BMP4, BRD10, CA11, CACNA1F, CACNA2D3, CAMKK1, CCDC126, CCDC159, CDHR3, CDON, CENATAC, CEP164, CFAP300, CHIT1, CISH, CLHC1, CREBZF, CSF3R, CYP46A1, DCSTAMP, DICER1, DISP1, EDEM3, EFNA1, ENTPD8, ERICH6, EVL, F8, FGF10, FGF2, FST, FYRD1, GABBR1, GBA2, GCNT4, GOLGA8N, GPR75, GPRIN3, GRK4, GSC, HBA1, HBA2, HSD17B14, IFITM10, INPP5J, IQSEC2, IRX2, KANK1, KBTBD3, KCNQ5, KIF13B, LGALS8, LIAT1, ME3, MEGF10, MMP9, MSANTD2, MYH10, MYSM1, NLRX1, NOSTRIN, ODAD3, PCDH9, PCDHGA6, PCDHGA7, PI15, PKHD1, PLPP6, PLPPR2, PLXNA2, PPP1R12B, PRKCE, QDPR, RAPGEF3, RBM6, RETREG1, RGP1, SC5D, SCML1, SHROOM1, SLC28A3, SLC9B2, SNPH, SNX19, SORBS3, STEAP4, STRADB, TBCEL, THPO, TMPRSS6, TNFRSF10C, TNS2, TPH1, TRMT9B, UNC13B, XKR6, ZBED6, ZFP2, ZMAT1, ZNF385D, ZNF471, ZNF485, ZNF491, ZNF563, ZNF564, ZNF582, ZNF596

Column: 41467_2021_26505_MOESM4_ESM.txt--STEINSTATSIGNIFICANTPOORPROGNOSIS
Caption: with six distinct biological processes in PPBC compared with NPBC (Fig. 2a–f, Supplementary Data **1**)  Supplementary Data 1
Genes (46): ACOX1, ACTN4, ANGPTL4, ARSA, ATOX1, BCL2L1, BRI3, CD14, CFL1, CLDN3, CP, CPT1A, CTSA, CTSL, ECH1, ECI2, ELF3, EPHX1, GCH1, H2AX, HTATIP2, IGFBP5, ITGB4, LBP, LITAF, LMNA, LSR, LTBR, MAPKAPK2, NFE2L3, PIGQ, PIK3R1, PPP2R1A, PRKCSH, PSMA7, PSMC1, PSMC3, PSMD11, RELA, RNASE1, SHISA5, SLC3A2, SLPI, SPINT1, STARD3, TAX1BP3

Column: 41467_2021_26505_MOESM4_ESM.txt--STEINCLUSTER5
Caption: with six distinct biological processes in PPBC compared with NPBC (Fig. 2a–f, Supplementary Data **1**)  Supplementary Data 1
Genes (107): ACADL, ACOX1, ACSL4, ACTN4, AGPAT3, ANAPC2, ANGPTL4, APLP2, ARHGAP35, ARPC3, ARSA, ATOX1, ATP6V1H, BAX, CAP1, CCNG1, CCNI, CD14, CD63, CDC42EP4, CDKN1A, CFL1, CITED2, CLDN5, CLDN9, CLU, CP, CPT1A, CSNK2A2, CTNND1, CTSA, CTTN, DBNL, DCTN2, DDIT3, DYNC1H1, ECH1, EFNA1, ELF3, EPHX1, GABARAPL1, GATA3, GCH1, GLG1, GPX4, H2AX, HACD3, HSP90AB1, HSPA8, HTATIP2, IGFBP5, IGSF8, INHBB, ITPR2, KLC1, KLF5, LAMP2, LBP, LCN2, LIMA1, LMNA, LTF, MAPK6, MAPKAPK2, MAX, NEDD4L, NFE2L3, NMT1, NPC1, PDIA3, PKP3, PLXNB2, PPP2R1A, PRDX6, PSEN1, PSMA7, PSMC1, PSMC2, PSMC3, PSMD11, PSMD3, RB1, RELA, REXO2, RHOJ, RNASE1, SAA2, SHISA5, SIRPA, SKI, SLC25A20, SLC3A2, SOCS3, STARD3, STAT3, STAT6, TGFB3, TRIM11, TRIP6, TSC22D1, TXNIP, USP22, USP3, VASP, WNT5B, ZDHHC3, ZFAND5

Column: 41467_2021_26505_MOESM4_ESM.txt--STEININV3
Caption: with six distinct biological processes in PPBC compared with NPBC (Fig. 2a–f, Supplementary Data **1**)  Supplementary Data 1
Genes (326): AASS, ACADL, ACADM, ACOX1, ACSL4, ACSS1, ACTB, ACTN1, ACTN4, ADD1, AGRN, AKT1, AKT2, ALDH18A1, ALDH7A1, AMOT, ANGPTL4, ANPEP, ANXA1, ANXA11, ANXA2, ANXA4, APLP2, APOE, APP, ARFRP1, ARHGAP1, ARL4A, ARL6IP1, ARPC2, ARPC3, ARSA, ATF3, ATOX1, ATP2B2, ATP5IF1, AZIN1, BAX, BIRC5, BTG1, BTG3, BZW2, C1QB, C1QC, CADM1, CALM2, CAPG, CAPN1, CAPN2, CAPN5, CASP3, CAST, CAVIN2, CBFB, CCN2, CCNI, CCT8, CD151, CD24, CD27, CD320, CD34, CD63, CD68, CD74, CD9, CDH5, CDKN1A, CDKN1C, CDO1, CEBPA, CEBPB, CFL1, CLDN5, CLDN9, CNN1, CNN2, CNN3, COL14A1, COL15A1, COL5A2, COL9A2, CORO1A, CORO1C, CP, CPT1A, CS, CSF1R, CSRP1, CSTB, CTNNA1, CTNNB1, CTSA, CTSD, CTSL, CTSS, CTTN, CX3CL1, CYBA, CYTH3, DCTN2, DDAH2, DHRS3, DLAT, DPT, DUSP6, DYNC1H1, ECH1, ECI2, EGF, EGFR, EIF4EBP1, ELF3, EMP1, EPHX1, ERRFI1, ETS2, ETV4, F11R, FAH, FDPS, FKBP9, FLOT1, G0S2, GAB1, GADD45A, GAS6, GBP4, GCDH, GCH1, GCSH, GHR, GIPC1, GJA1, GLDC, GM2A, GMFG, GNAI2, GNPNAT1, GNS, GPN1, GRN, GSR, GYG1, HACD3, HADHB, HES5, HP, HSDL2, HSP90B1, HSPA5, HTATIP2, ICA1, IFNAR1, IFNGR2, IGFBP4, IGFBP5, IGFBPL1, IL10RB, IL6ST, ILKAP, INHBB, ISYNA1, ITGA3, ITGA8, ITGB1, ITGB4, ITPR2, KIT, KLC1, LAMA4, LAMP2, LASP1, LBP, LCN2, LCP1, LGALS1, LGALS3BP, LGMN, LILRB3, LIMA1, LIPE, LMAN1, LRP10, LSP1, LUM, M6PR, MACF1, MAN2B1, MAPKAPK2, MED28, MRPS15, MVK, MYH9, NAB2, NDEL1, NDN, NEDD4, NFE2L3, NFIX, NFKB1, NHERF1, NISCH, NKIRAS1, NOTCH1, NPTN, NRAS, NSDHL, NUCB1, NUPR1, OGDH, OSBPL1A, PDC, PDCD4, PDHA1, PDHB, PDIA4, PDIA6, PDK4, PDLIM1, PDLIM7, PECAM1, PGAM1, PGRMC1, PIGQ, PIK3R1, PIP, PLS3, PLTP, PPIC, PPP2CB, PPP2R1A, PRG2, PRMT1, PRNP, PROS1, PSMA1, PSMA5, PSMA7, PSMB8, PSMC1, PSMC3, PSMD11, PSMD4, PSME1, QKI, RAB12, RAB24, RAB31, RAB34, RAB4A, RALB, RB1, RBP1, RBPMS, RDH11, RELA, RETSAT, RHO, RHOC, RHOD, RHOQ, RIN2, RRAGC, RUNDC3A, S100A11, SCARB2, SERPINB5, SERPINB9, SERPINF1, SERPING1, SF3A3, SGPL1, SKI, SKP1, SLC12A2, SLC25A17, SLC25A20, SLC25A4, SLC27A1, SLC30A4, SLC3A2, SLPI, SMAD1, SMAD4, SMARCA4, SMARCB1, SNX12, SORBS1, SPG21, SPINT1, SPPL3, SQLE, SQSTM1, ST7, STARD3, STAT3, STAT6, SUCLG2, TEK, TFRC, TGFB1, TGFB3, THY1, TIE1, TJP1, TLN1, TMSB10, TMSB4X, TNFRSF1A, TNXB, TP53, TPM1, TPM4, TSPAN33, TSPAN7, TYRO3, TYROBP, UGDH, USP25, USP48, VCL, VEGFB, WFDC12, YWHAH, ZDHHC3

Column: 41467_2021_26505_MOESM4_ESM.txt--STEININV3C5
Caption: with six distinct biological processes in PPBC compared with NPBC (Fig. 2a–f, Supplementary Data **1**)  Supplementary Data 1
Genes (73): ACADL, ACOX1, ACSL4, ACTN4, ANGPTL4, APLP2, ARPC3, ARSA, ATOX1, BAX, BCL2L1, BRI3, CCNI, CD14, CD63, CDKN1A, CFL1, CLDN3, CLDN5, CLDN9, CP, CPT1A, CTSA, CTSL, CTTN, DCTN2, DYNC1H1, ECH1, ECI2, ELF3, EPHX1, GCH1, H2AX, HACD3, HTATIP2, IGFBP5, INHBB, ITGB4, ITPR2, KLC1, LAMP2, LBP, LCN2, LIMA1, LITAF, LMNA, LSR, LTBR, MAPKAPK2, NFE2L3, PIGQ, PIK3R1, PPP2R1A, PRKCSH, PSMA7, PSMC1, PSMC3, PSMD11, RB1, RELA, RNASE1, SHISA5, SKI, SLC25A20, SLC3A2, SLPI, SPINT1, STARD3, STAT3, STAT6, TAX1BP3, TGFB3, ZDHHC3

Column: 41467_2021_26505_MOESM4_ESM.txt--SOITRIOUPARVSNPUP
Caption: with six distinct biological processes in PPBC compared with NPBC (Fig. 2a–f, Supplementary Data **1**)  Supplementary Data 1
Genes (44): ACTBL2, AGXT2, ALX1, BMP3, CAMK1G, CD1B, CHGB, CNNM1, CSMD3, CYP2A7, CYP2S1, CYP3A7, DIPK1C, DUSP4, GABRG1, GPR26, IL12RB2, JAKMIP2, KHDRBS2, KL, KRT40, LGR6, MACROD2, MAP1B, MAPK4, MUC6, NRG3, OXGR1, PAX3, PIWIL1, PKIA, PTHLH, RAB3C, RGS5, RSPO1, SIGLEC6, SLC5A8, SLITRK2, STAC, TAT, TRMT9B, UCP1, VSIG10L, WT1

Column: 41467_2021_26505_MOESM4_ESM.txt--SOITRIOUPAROUSVSNPDOWN
Caption: with six distinct biological processes in PPBC compared with NPBC (Fig. 2a–f, Supplementary Data **1**)  Supplementary Data 1
Genes (11): ATP2B2, CCL28, CD177, GPX2, GRIK5, ITIH2, KIAA2012, KLRG2, NYAP2, OXTR, TFPI2

Column: 41467_2021_26505_MOESM4_ESM.txt--SOITRIOUEARLYVSLATEPARITYUP
Caption: with six distinct biological processes in PPBC compared with NPBC (Fig. 2a–f, Supplementary Data **1**)  Supplementary Data 1
Genes (277): AARD, ABTB2, ACTA1, ACTC1, AGO2, AMER1, ANKLE1, ANO4, APBA1, APLP1, APOL4, ARHGEF39, ASCL1, ASGR1, ATG9B, ATP2B2, ATP6AP1, B3GALT6, B3GNT4, B4GALNT1, B4GALT2, BEGAIN, BSCL2, C2CD4D, CA11, CACNA1A, CACNA1B, CACNB1, CAMSAP1, CBX2, CCDC85B, CDC42BPG, CDCA5, CDK16, CDK18, CDK3, CDT1, CEBPB, CHD5, CHD7, CHGA, CHST1, CHST4, CIMIP2B, CKB, CLEC18B, CLEC18C, CNKSR3, COL22A1, COL9A2, CPLX4, CRTAC1, CSPG4, CSRP1, CYC1, DAAM2, DAB1, DAZAP1, DBNDD1, DDN, DDX25, DNAJC5, DPF2, DPP6, DRD2, EFNB1, EMC10, ENKD1, EPHX3, ESRRA, EXOSC4, EXT1, FAM131A, FAM135B, FAM171A2, FAM219A, FANCE, FBN3, FBXL15, FBXO46, FGD1, FGF14, FRMD8, FXYD6, GDF1, GDPD5, GNA15, GPI, GPR156, GPR161, GPR83, GPR84, GPRIN1, GRHPR, GRID2, GRIN2C, GRIN2D, GRM4, GTPBP2, HAPLN3, HMGA1, HR, HRCT1, HRK, HSF1, INSM1, IP6K3, IPO13, ISY1, JRK, JUND, KCNB1, KCNC4, KCNIP4, KCNK3, KCNK5, KCNQ3, KCNQ4, KCNT1, KIF3C, KIRREL2, KIRREL3, KISS1R, KLHDC3, KLHL26, KLHL38, KLK14, KRT86, LDHAL6A, LGALS7, LGR5, LHX9, LMNB2, LSM4, LZTS3, MAF1, MAPK4, MATN4, MBD3, MCF2, MICALL1, MLXIP, MMP24, MRPL14, MSI1, MYC, NEFH, NFASC, NFIX, NIM1K, NMBR, NOCT, NOL4, NPAP1, NPHP4, NPTX1, NPY4R, NRL, NRXN1, NSG2, NXPH3, NYAP2, OCA2, OGDHL, OTUB1, OXCT2, PAK6, PCBP4, PCDH11X, PCSK1, PDZD4, PELI3, PEX5L, PGAM4, PHACTR3, PHC2, PITPNM2, PKNOX2, PLEKHG3, PLOD1, PLXNA2, POU4F1, PPFIA4, PPM1E, PPP1R16A, PPP1R27, PRDM11, PRIMA1, PRKACA, PRKAG3, PROB1, PRR7, PTPRN, PUF60, PXMP2, PYCR3, RAP1GAP2, RASSF10, RCC2, RGP1, RHBDD3, RHOD, RLBP1, RUSC2, SAC3D1, SAMD1, SCARB1, SCG5, SEMA5B, SEZ6, SIK1, SKI, SLC18A1, SLC25A48, SLC28A1, SLC29A1, SLC2A9, SLC33A2, SLC35E4, SLC37A4, SLC39A3, SLC41A3, SLC45A4, SLC48A1, SLC4A9, SLC66A2, SLC6A12, SLC7A5, SMIM45, SNX22, SPAAR, SPPL3, SPTB, ST14, ST6GALNAC5, SYN1, TAF6L, TBCB, TCP11, TDRD12, THRA, TMCC2, TMCO6, TMEM109, TMEM121, TMEM151B, TMEM160, TMEM177, TMEM200B, TMEM238, TMEM39B, TMEM63B, TMPRSS5, TOR4A, TPRA1, TRAPPC9, TRIM55, TRIM9, TRPV4, TSNARE1, TUNAR, TXNL4A, UBAC1, UNC79, UNC80, VEGFA, VPS26B, WDR74, WIPF3, WNT6, WNT9A, YARS1, ZDHHC18, ZFTRAF1, ZNF696, ZNF707, ZNF74

Column: 41467_2021_26505_MOESM4_ESM.txt--SOITRIOUEARLYVSLATEPARITYDOWN
Caption: with six distinct biological processes in PPBC compared with NPBC (Fig. 2a–f, Supplementary Data **1**)  Supplementary Data 1
Genes (154): AAGAB, ABCA10, ABCA6, ABCA9, ABCB1, ACSL3, ACSM3, ACVR1C, ADAM32, ADH1B, ADRB1, AGL, AGR2, AGR3, AK5, ANGPTL1, ANKIB1, ANKRA2, APOB, BBS7, BIRC6, C7, CADPS2, CAMK2N1, CAPNS2, CASP8, CATSPERT, CCL24, CCNA1, CCPG1, CD163L1, CD164, CERT1, CFHR5, CGGBP1, CHRDL1, CLDN8, CLGN, CNOT2, CNTNAP2, COG5, COPB1, CPEB2, CSGALNACT1, DBX2, DDX3X, DDX5, DHX15, DNAJC10, DUSP6, EAF2, EHHADH, ELMOD2, EPHA7, EXOC1, FAM177B, FASTKD2, FBXL5, FBXO38, FBXW7, FGL1, FUNDC1, FUT8, GALK2, GALNT7, GDAP2, GNPNAT1, GPAM, GSKIP, HYCC2, IFT52, INPP4B, INTS4, IQGAP2, KDM6A, KLF3, KLHL14, KLHL28, LCN2, LEP, LEPR, LRBA, MAB21L3, MAP1LC3C, MAP3K7, MIGA1, MMRN1, MON2, MS4A14, NAPG, NEDD4, NOL8, NR2F1, OLFM4, PARP11, PGBD4, PGM3, PIKFYVE, PLPPR5, PPM1K, PPP6R3, PREX2, PRMT9, PRSS35, QRSL1, RAB27B, RAB28, RPE, RPS6KA3, SAR1A, SCN3A, SCN7A, SEMA3A, SEPSECS, SESN1, SETX, SHQ1, SLC12A2, SLC13A5, SLC2A10, SLC38A11, SLFN12, SMURF2, SNAPC5, SRP19, SRSF6, STIM2, TBC1D15, TCEAL9, TES, THSD7A, TMEM215, TMEM45B, TMOD3, TRAK2, TRIP12, TRIP4, TRMT61B, TTC27, UBR1, USP48, USP9X, VAV3, VIP, WDR19, YIPF4, ZBTB24, ZCCHC4, ZKSCAN5, ZNF365, ZNF654, ZNF732, ZSCAN12, ZSCAN23

Column: 41467_2021_26505_MOESM4_ESM.txt--WATWWINV01
Caption: with six distinct biological processes in PPBC compared with NPBC (Fig. 2a–f, Supplementary Data **1**)  Supplementary Data 1
Genes (237): ABCA1, ABCF1, ACAA2, ACADL, ACADM, ACP5, AGPAT3, AKIRIN2, ALAS1, ANPEP, ANXA1, ANXA2, AOC3, APBB1IP, APOBEC1, APOE, ARPC3, ATP11A, BGN, C1QA, C1QB, C1QC, C3, CAPZA2, CAVIN3, CCDC80, CCL2, CCL8, CCN2, CCR2, CD47, CD48, CD53, CD68, CDH5, CDO1, CFP, CHD4, CLK1, CMBL, CNN3, COL1A2, COL4A1, COL4A2, COL5A2, COL6A1, COL6A3, CORO1A, CORO1C, CPT1A, CPT2, CSF1R, CSTB, CTNNA1, CTSS, CTTN, CX3CL1, CYBA, CYP1B1, CYP4B1, DCTN6, DDAH2, DECR1, DEGS1, DHRS3, DOCK9, DPY30, ECH1, ECI2, EGR1, EIF1, EMP1, ENTPD1, ERRFI1, ETFB, ETS2, EVI2A, F3, FAM3C, FAM76B, FBLN2, FCER1G, FCGR2B, FERMT3, FGL2, FKBP9, FLOT1, FMR1, FN1, FSTL1, FTH1, FXYD3, GADD45A, GALNT2, GAS6, GBP2, GJA1, GLTP, GSN, GTPBP4, H2AZ2, HEBP1, HEXA, HNRNPM, HP, HPGD, HSD17B11, HSD17B4, HSPA4, IDH1, IFIT1, IFITM3, IFNAR2, IGFBP4, IGFBP5, INHBB, ISYNA1, ITM2B, ITM2C, KANK3, KCTD10, KCTD12, KDM3A, KIT, KLF10, KPNB1, KRT18, LAPTM5, LGALS1, LGALS3, LGALS3BP, LGALS9, LGMN, LIMA1, LRG1, LRP1, LST1, LUM, LY86, MARCKS, MBNL1, MCL1, MFAP5, MGLL, MGP, MIDN, MMP12, MMP3, MPEG1, MRC1, MRPL48, MYH9, NDEL1, NEDD4L, NEDD9, NFIX, NFKB1, NISCH, NOTCH1, NPTN, NR2F6, NRP1, NUDT9, OGN, OSMR, OSTF1, PAXBP1, PCK1, PCOLCE, PDGFRA, PGRMC1, PHLDA1, PHYH, PIK3R1, PKD2, PLA2G7, PLAC8, PLBD1, PLIN4, PLSCR2, PLXND1, PMP22, POLD4, PPIC, PPP1R21, PRKAR1A, PRNP, PROS1, PSMB8, PSME1, QKI, RAB34, RAD21, RASA3, RBP1, RCN1, RECK, RFLNB, RGS2, RIN2, RNASE4, SAMHD1, SERPINF1, SERPING1, SH3BGRL, SHISA5, SKAP2, SLC25A20, SLC25A4, SLC66A3, SLC6A6, SLTM, SNX6, SOCS3, SPTAN1, SPTBN1, STAT3, STX4, TAP1, TCERG1, TGFB3, TGFBI, THBS2, TMEM230, TMSB4X, TRAFD1, TSC22D1, TSPAN4, TSPO, TXNIP, TYROBP, USE1, WBP1L, WFDC2, WNT5B, YPEL3, ZFP36L1

Column: 41467_2021_26505_MOESM4_ESM.txt--WATWWINV10
Caption: with six distinct biological processes in PPBC compared with NPBC (Fig. 2a–f, Supplementary Data **1**)  Supplementary Data 1
Genes (25): AHNAK, BASP1, CCT3, CD14, CDH1, CLIC1, COLGALT1, H3-3B, LARGE1, LITAF, MBD1, NFE2L3, PFDN2, PPP2CB, RRAS, RTN4, SLC12A2, SLPI, SNAPIN, SOX4, TEAD2, THUMPD1, TMEM43, TXNDC12, TYRO3

Column: 41467_2021_26505_MOESM4_ESM.txt--WATWWINV02
Caption: with six distinct biological processes in PPBC compared with NPBC (Fig. 2a–f, Supplementary Data **1**)  Supplementary Data 1
Genes (114): ACOT1, ACTN1, ACTN4, AGRN, AHCYL1, AKR1A1, ANAPC5, ANGPTL4, ANXA3, ANXA4, ANXA5, ARF1, ARPC2, ATOX1, ATP1B3, ATXN10, BANF1, BRK1, BUD31, BZW2, CAPNS1, CASP1, CCT4, CD151, CDK4, CHMP2A, CIB1, CNPY2, COA3, COMMD4, COMMD7, CP, CRYAB, CTPS1, CTSD, DAZAP2, DBNL, DCTN3, DDB1, DGCR6, DYNC1H1, EIF3D, ESD, FAM32A, GAR1, GJB2, GRN, GTF3A, HSP90B1, JUP, LAMC2, LBP, LSR, MAPK3, MFSD1, MRPL45, NHP2, NMT1, NUCLEOLIN, P2RX4, PDK4, PIP4P2, PLP2, PLS3, POLR2G, POLR2M, POMP, PPA2, PPP1R7, PPP2R5C, PRKCSH, PSMA1, PSMA2, PSMA6, PSMB4, PSMC2, PSMC3, PSMD13, PSMD14, PSMD3, PSMD4, PSMD6, PSMD7, RABGGTB, RBBP4, RNF4, RNPEPL1, RRAGC, RSAD2, RSL1D1, S100A10, S100A6, SCARB2, SIN3B, SLC16A2, SLIRP, SMARCA4, SPINT1, SRP14, SSRP1, SYNPO, TAGLN2, TALDO1, TMEM14C, TRIM28, UBA2, UBE2R2, UBXN4, UBXN8, WDR1, WDR77, XPO7, YIPF1, YWHAQ

Column: 41467_2021_26505_MOESM4_ESM.txt--WATWWINV03
Caption: with six distinct biological processes in PPBC compared with NPBC (Fig. 2a–f, Supplementary Data **1**)  Supplementary Data 1
Genes (67): AASS, ABCG2, ACTA2, AFG2A, AKAP1, ARG2, ASNS, ATF4, ATL2, AZIN1, BAIAP2L1, BTN1A1, CAB39L, CD320, CEL, CHCHD7, CIDEA, CNN1, CYTIP, EGF, EHF, ELF5, FAH, FAM110A, FOLR1, GJB1, GNB4, GNMT, HBS1L, HDHD5, HOMER2, JTB, KANSL2, KCNK1, LALBA, MED27, MYH11, MYL9, NANS, NHERF1, OSBP, PAK4, PDK1, PLA2G12A, PRDX4, QSOX1, RELL1, RETREG1, RNF5, SERP1, SIDT2, SLC22A1, SLC27A3, SLC30A4, SLC35B2, SLC39A6, SRM, ST3GAL4, ST6GAL1, TMC6, TRAF1, TRIB3, TTC7B, UBA5, USP22, USP24, VPS37B

Column: 41467_2021_26505_MOESM4_ESM.txt--WATWWINV04
Caption: with six distinct biological processes in PPBC compared with NPBC (Fig. 2a–f, Supplementary Data **1**)  Supplementary Data 1
Genes (46): ANGPTL2, AP4S1, ARGLU1, ARHGEF3, BCAP31, C12orf57, CD74, CDC5L, CHTOP, COL15A1, CTSC, EID1, FKBP7, GAS1, GPD1, HP1BP3, LONP2, MATN2, MICOS10, MPP1, MRPL16, MTPN, NDUFB10, NDUFV1, NTPCR, PAPSS1, PECAM1, PEX19, PLPP3, PRKAB1, RAMP1, RAP1GDS1, REEP5, RNF181, SARAF, SCARB1, SDHC, SEC31A, SEC61A1, SEH1L, SRA1, SWI5, TMEM176A, TMEM176B, TXNDC16, ZRANB2

Column: 41467_2021_26505_MOESM4_ESM.txt--WATWWINV05
Caption: with six distinct biological processes in PPBC compared with NPBC (Fig. 2a–f, Supplementary Data **1**)  Supplementary Data 1
Genes (40): ARAP3, AVIL, BTBD17, CD79B, CEP250, CHRNA6, DDIT4, DKK2, DMRTB1, DYNC1I1, ERBB4, FRAT2, GRAMD2B, GSTO1, HPCA, IVL, KCNJ4, KIF2C, KLRK1, LDHB, LEP, LGI4, LLGL2, MCOLN2, NFKBIE, NKIRAS1, NKX2-3, NOP2, NPY, OSBPL5, PAX4, PRM3, RET, RPS6KB2, SRMS, STX3, TG, TIPIN, WT1, YBX2

Column: 41467_2021_26505_MOESM4_ESM.txt--WATWWINV06
Caption: with six distinct biological processes in PPBC compared with NPBC (Fig. 2a–f, Supplementary Data **1**)  Supplementary Data 1
Genes (75): ACSL1, ACSS1, ALDH18A1, ALDOC, ANKRD33B, ARF3, ATP2B2, BCAR1, CAPN5, CASP3, CCK, CLCN3, CLDN8, CMTM6, CREB3L1, CRHR1, CYB5B, DAB2, DAD1, DAP, DHODH, DRD4, EDEM3, EEF2K, EEPD1, ELOVL1, FADS1, FKBP11, GLDC, HSD17B7, IGFALS, IL15, INPP5K, KCNN4, LEFTY1, LMAN1, LMO2, LPIN1, MAN2B1, MFHAS1, NDST2, NDUFV3, NR3C1, NREP, PDHA1, PDS5B, PRLR, PTGS1, RAB18, RFK, ROGDI, RORA, SCD5, SEC14L1, SEMA7A, SH3BP5, SLC1A4, SLC25A17, SLC35B1, SLC41A1, SLC5A1, SLC60A1, SLC71A1, SPAST, SQLE, SSR3, STAT5B, TBC1D14, TBXA2R, TFRC, TM7SF2, TNFRSF11A, TOR1B, TPD52L1, TRAM1

Column: 41467_2021_26505_MOESM4_ESM.txt--WATWWINV07
Caption: with six distinct biological processes in PPBC compared with NPBC (Fig. 2a–f, Supplementary Data **1**)  Supplementary Data 1
Genes (38): ACLY, BCKDHA, CS, EHHADH, ELL2, ELOVL5, G0S2, GNA15, GNE, GPHN, HK2, ICA1, IGF1, ISG20, MLPH, NAMPT, NNT, NUDT4, OXCT1, PIP, PSAT1, PTHLH, RAB4A, RNF145, SAMM50, SLC25A1, SLC2A1, SLC34A2, SLC50A1, SLC5A6, SLC7A7, SMPD1, TINAGL1, TOB1, TOR3A, TSPAN7, UGCG, XDH

Column: 41467_2021_26505_MOESM4_ESM.txt--WATWWINV08
Caption: with six distinct biological processes in PPBC compared with NPBC (Fig. 2a–f, Supplementary Data **1**)  Supplementary Data 1
Genes (30): APP, CD81, CITED2, CSNK1A1, CTSH, DDX39B, FBN1, GNAI2, HACD3, IFI27, LSM4, LTF, MRPL24, MRPS12, MRPS21, NFIB, NME3, NUDCD2, PCYOX1, POSTN, PRDX5, PSMB1, S100A8, SELENOK, SRRM1, SRRT, SRSF11, TBCA, TIMM17A, TRIM11

Column: 41467_2021_26505_MOESM4_ESM.txt--WATWWINV09
Caption: with six distinct biological processes in PPBC compared with NPBC (Fig. 2a–f, Supplementary Data **1**)  Supplementary Data 1
Genes (36): ABCG1, ADAMDEC1, ADGRA3, ADRB3, ALDH1A1, C3AR1, CEBPA, CIDEC, CPE, CXCL12, DPEP1, DPT, FOLR2, GPR65, GSTM1, HTRA1, INMT, IRF8, ITGB2, ITM2A, LCP2, OTULINL, PDLIM3, PPARG, RASA4, RBP4, RETN, RGCC, RGS10, SESN1, SGCE, SLC1A5, SORBS1, SOWAHC, TNFRSF1B, VCAM1

Column: 41467_2021_26505_MOESM4_ESM.txt--STWWC5I3VL7
Caption: with six distinct biological processes in PPBC compared with NPBC (Fig. 2a–f, Supplementary Data **1**)  Supplementary Data 1
Genes (137): ACADL, ACOX1, ACSL4, ACTN4, ANAPC2, ANGPTL4, ANPEP, APLP2, ARPC3, ARSA, ATG14, ATOX1, ATP5IF1, B4GALNT1, BASP1, BAX, BCL2L1, BGLAP, BRI3, BZW2, CCNI, CD14, CD63, CDIP1, CDKN1A, CFL1, CLDN3, CLDN5, CNPY2, COLGALT1, CP, CPT1A, CTBP2, CTSA, CTSL, CTTN, DCTN2, DDB1, DYNC1H1, ECH1, ECI2, EHMT2, ELF3, EPHX1, FBXW2, FXYD3, GALNT2, GCH1, GNB1, H2AX, HACD3, HMCES, HSDL2, HTATIP2, IGFBP5, INHBB, IQGAP1, ITGA8, ITGB4, ITPR2, KLC1, KRT18, LAMP2, LAPTM4A, LBP, LGALSL, LIMA1, LITAF, LMNA, LRG1, LSR, LTBR, LTF, MACROH2A1, MAP4K4, MAPKAPK2, MARCKSL1, MAX, MCRIP1, MED12, MIDN, MKRN1, NDEL1, NFE2L3, NMT1, OSMR, PAXBP1, PCBP2, PDK4, PIGQ, PIGX, PIK3R1, PLXNB2, PPP2R1A, PRKCSH, PSMA7, PSMC1, PSMC3, PSMD11, RAB24, RASSF1, RB1, RCAN1, RELA, RHOB, RHOC, RNASE1, S100A13, SCARB2, SEC11A, SEL1L, SHISA5, SKI, SLC16A2, SLC25A20, SLC3A2, SLPI, SLTM, SOX4, SPINT1, STARD3, STAT3, STAT6, SUMF1, TAX1BP3, TGFB3, TMEM119, TRIM11, TSC22D1, TSPAN33, TXNIP, UBR4, UBXN4, WDR26, WNT5B, ZDHHC3, ZFAND5

Column: 41467_2021_26505_MOESM4_ESM.txt--STWWC1
Caption: with six distinct biological processes in PPBC compared with NPBC (Fig. 2a–f, Supplementary Data **1**)  Supplementary Data 1
Genes (213): ABCG1, ACOT7, ACP2, ACTA1, ACTN1, ADAM8, ADAMDEC1, ADCY7, ADGRD1, ADIG, ADRB3, ADSS1, AEBP1, AIF1, AK1, ANP32A, ANTXR2, AOX1, APCDD1, APOC1, APOC2, APOD, ARHGAP45, ARL2, ARL4C, ARRB1, ATP2A3, B2M, B3GALNT1, BCKDHB, BLNK, BYSL, C1QTNF12, C3AR1, CAPZB, CCL11, CCNB2, CCR2, CCR5, CD200, CD48, CDKN2C, CERK, CFH, CIB2, CIRBP, CPA3, CPE, CPXM1, CREG1, CTSK, CXCL12, CYP1B1, CYP2E1, DEGS1, DNM1, DSP, EMCN, ENPP2, EVI2A, EVL, FBLN1, FCGBP, FCGR1A, FCGR2B, FERMT3, FGL2, FHL2, FMO1, FNDC1, FOLR2, FXYD1, FXYD2, FXYD5, FYN, GGH, GGT5, GIMAP4, GJA1, GLUL, GPD1, GPR137B, H6PD, HAUS3, HCK, HFE, HPGD, ICAM1, ID1, ID3, IDH3A, IL1RN, IRF5, IRF8, ITGAX, ITGB2, ITIH5, ITM2A, KCNK2, LAMA2, LAPTM5, LAT2, LILRB4, LRP1, LRPAP1, LTBP4, LTC4S, LY86, LYL1, LYSMD2, MATN2, MDK, MFAP2, MGP, MID1IP1, MMP11, MMP12, MTHFS, MYH4, MYL1, MYO1F, NBL1, NCF2, NCF4, NDRG2, NFKB2, NINJ1, NNMT, NPL, NR1D1, NR2F1, NR2F6, OGN, OSBPL11, OTULINL, PALM, PDK3, PDLIM3, PDPN, PENK, PFKP, PGM2, PLA2G7, PLBD1, PLD4, PLEKHB2, PLK2, PLPP1, PLXND1, POLN, PON3, PPA1, PPARG, PPP1R18, PRKCB, PRKD3, PROCR, PRSS23, PSMB10, PSMB9, PTPRC, QKI, RAC2, RARRES2, RASA4, RCN1, RELB, RGCC, RGS10, RGS19, RGS2, SCN1B, SCP2, SELP, SELPLG, SGK1, SIPA1, SLC11A1, SNAI2, SNCG, SOX18, SPI1, SPRED2, SPSB1, ST8SIA4, STAB1, STIM1, STK10, STX2, SYK, TBC1D23, TCF4, TEK, THBD, THBS2, THRA, TIE1, TIMP3, TMEM45A, TNFRSF1B, TNNC2, TPST1, TSPAN12, TST, TWIST1, UCK1, UCP1, UGT1A1, UGT1A10, UGT1A5, UGT1A9, VCAM1, VWF

Column: 41467_2021_26505_MOESM4_ESM.txt--STWWC2
Caption: with six distinct biological processes in PPBC compared with NPBC (Fig. 2a–f, Supplementary Data **1**)  Supplementary Data 1
Genes (230): ABCA1, ABLIM1, ACADS, ACP5, ACYP2, ADCK1, ADIPOQ, ADRB3, AKT2, ALAS1, ALDH1A1, ALYREF, ANGPTL2, APOBEC1, APOE, AQP1, ARHGDIA, ARHGEF3, ART3, ATP1A2, BGN, C1QA, C1QB, C1QC, CAPN1, CCL8, CD302, CD34, CD74, CD93, CDH13, CDO1, CEBPA, CEBPB, CENPB, CFD, CFP, CHD4, CIC, CIDEC, CLEC3B, CMBL, COL14A1, COL3A1, COL4A2, COL5A1, COL6A1, COL6A2, CORO1A, CORO1C, CRAT, CRELD2, CRIP1, CSF1R, CSF2RA, CTSF, CTSS, CX3CL1, CYP4B1, CYTH3, DCN, DCTN1, DDX17, DECR1, DHRS3, DHRS7, DNAJB11, DNAJC3, DPT, EGR1, ENG, EPHX2, ERRFI1, FAP, FBLN2, FCGBP, FN1, GAS1, GATM, GHR, GLG1, GLTP, GNA12, GNAI1, GNAI2, GPX3, GRINA, GSN, GSTZ1, HACD3, HAL, HDAC5, HERPUD1, HEXA, HNRNPA2B1, HP, HSP90B1, HSPA4, HSPA5, HTRA1, IER2, IFNAR1, IGFBP4, IGFBP6, IL6ST, ISLR, ISYNA1, ITGB5, ITPK1, JCHAIN, JUNB, KPNB1, LAMA3, LAMA4, LAPTM5, LGALS3, LGALS3BP, LILRA6, LIPE, LRCH4, LRP10, LSP1, LST1, MAFB, MAGED1, MAN2B1, MANF, MARK2, MGP, MMP14, MMP3, MOB1A, MPEG1, MRC1, MYH9, NAB2, NCOA4, NCOR2, NDE1, NFE2L1, NFIX, NID1, NPTN, NR1H3, NRP1, NSDHL, NUCB1, OGN, PARM1, PCDHGA11, PCDHGA12, PCDHGA3, PCDHGA8, PCDHGA9, PCDHGB6, PCDHGC3, PCDHGC4, PCDHGC5, PCK1, PCOLCE, PDIA4, PDIA6, PDLIM7, PEX6, PIM3, PLAC8, PLTP, POR, PPIC, PPP1R2, PSAP, PTGES, RAMP2, RASA3, RASD1, RASIP1, RBCK1, RBP1, RBP4, RBPJ, RETN, RETSAT, RNASE4, S100A8, SDHC, SERPINF1, SERPING1, SESN1, SFPQ, SGCE, SGPL1, SHKBP1, SLC1A5, SLC27A1, SLC2A4, SLC6A6, SNRK, SNRPA, SOD1, SOD3, SOX18, SPIN1, SSBP4, STAT1, TAP2, TAPBP, TCEA1, TCIRG1, TDRP, TESK1, TGFB1, TGFBI, TGFBR3, TIE1, TIMP2, TNIP1, TNXB, TP53, TPP2, TSC2, TSPAN4, TSPO, TYROBP, UBC, UBTF, VEGFB, VKORC1, VPS72, WNK2, ZBTB16

Column: 41467_2021_26505_MOESM4_ESM.txt--STWWC3
Caption: with six distinct biological processes in PPBC compared with NPBC (Fig. 2a–f, Supplementary Data **1**)  Supplementary Data 1
Genes (296): ABL1, ACADM, ACTR3, ADCY6, ADD1, ADPRH, ALDOA, ANAPC11, ANXA1, ANXA2, ANXA8, AOC3, APBB1IP, APP, ARG1, ARGLU1, ARHGAP1, ARID2, ARL6, ATF3, ATF5, ATP11A, ATP6V1F, BAIAP2, BCL2L11, BCL2L13, BNIP2, BNIP3L, BTBD1, C3, C4B, CADM1, CALM1, CALM2, CALM3, CAPZA2, CAPZB, CAST, CAT, CAV1, CAVIN1, CAVIN2, CAVIN3, CBFB, CCDC50, CCDC80, CCN2, CCNL2, CD53, CD68, CDH5, CEBPZ, CELF2, CHRNB1, CHTOP, CMA1, CMIP, CNN2, COL15A1, COL1A1, COL1A2, COL3A1, COL4A1, COL5A1, COL5A2, COL6A3, COMMD4, CPT2, CRLF3, CRTAP, CSRP1, CTSB, CTSZ, CXCL14, CYBA, DAG1, DDAH2, DENND5A, DGUOK, DHX9, DLST, DSTN, DUSP6, EGLN1, ELL, ELN, EMP1, EMP3, ENPEP, EPS15, ERMP1, ERRFI1, ETFB, ETS2, FAM13B, FAM171A1, FAM3C, FAM76B, FBN1, FKBP7, FKBP9, FLII, FMR1, FOS, FSTL1, FUCA1, G3BP2, GABPA, GADD45A, GAS6, GJA1, GLUD1, GNAI2, GNG10, GNS, GPAM, GRN, H2AZ2, HACL2, HADH, HELB, HMGB1, HNRNPC, HNRNPR, IDH1, IFI27, IFITM3, IFNAR2, IFRD1, IFT27, ISOC1, ITM2B, ITM2C, KANK3, KCTD10, KCTD12, KLF10, KLF4, KMT2E, KRT19, LAMP1, LAPTM4B, LCP1, LGALS1, LGMN, LMNA, LOX, LSM14A, LUM, LY6E, MACROH2A1, MAN1B1, MAP4K3, MAPKAPK2, MARCKS, MBNL1, MCM7, MED28, MEF2D, MGLL, MGST3, MNDA, MOB1A, MRAP, MRPL36, MRPS15, MYADM, MYH9, MYO10, NACC2, NDN, NECAP2, NEDD9, NFKB1, NGRN, NIPBL, NISCH, NMD3, NOP16, NOTCH1, NSMCE4A, NUB1, NUCLEOLIN, OGDH, PDGFRA, PDRG1, PEPD, PFDN2, PGRMC1, PHLDA3, PHYH, PKD2, PKIG, PKP4, PLIN4, PLPP3, PMP22, PNP, PON2, POSTN, PPID, PPP1R2, PPP1R21, PPP2R5A, PRKACB, PRMT1, PRNP, PROS1, PSEN2, PSMB8, PSME1, PTGES3, PTMA, PTTG1IP, QKI, RAB12, RAB14, RAB31, RAB34, RAD21, RAF1, RANBP3, RBM42, RBPMS, RFLNB, RGS3, RNASEK, RNH1, RNPS1, RRP1, RUFY1, S100A6, SARAF, SARNP, SASH1, SBF2, SCPEP1, SERPINB9, SERPINH1, SET, SF3A3, SFN, SFXN1, SGPL1, SH3BGRL, SHROOM3, SKP1, SLC12A7, SLC25A4, SLC66A3, SMAD4, SMAP1, SMARCA2, SMARCA4, SMARCB1, SMN1, SMNDC1, SNRNP40, SNX5, SNX9, SORBS1, SOWAHC, SP3, SPARC, SPARCL1, SPG21, SPPL3, SPTAN1, SPTBN1, SRPK2, SRSF9, SS18, SSPN, STAG2, SUCLA2, SYNPO, TAF1D, THY1, TNFRSF1A, TPP1, TRAFD1, TSNAX, TUBA1A, TUBB, UNC119, USE1, USP48, VPS26C, WBP1L, YPEL3, YWHAG, ZBED6, ZFP36L1, ZFR, ZMIZ2, ZRANB2
